Gene lists read by software from the paper's tables and supplementary files (Rummagene). Names were converted to human gene symbols, whatever the organism studied; row order is not kept.

Genes (5): MMP1 MMP10 MMP2 MMP7 MMP9
Column: mmc1.docx-1-Correlation_Ktrans_ratio_CHC_NAB_and
Caption: Supplementary data 1

Paper: PMC8264212
